Paper: PMC6480017
Source: Rummagene, which extracts columns of genes from supplementary tables. Genes are given as human symbols even where the study used another organism, and not in the table's order.

Column: ijms-20-01569.nxml--Gene
Caption: primers (Invitrogen, Life Technologies Italy and Qiagen, Monza, Italy) reported in Table 1 and **Table 2**  Qiagen gene primers specific for osteogenic differentiation or involved in the differentiating process. Their expression was normalized to the b-actin housekeeping gene (Table 1)RUNX2ALPLBGLAPSPP1SP7
Genes (6): ACTB, HIF1A, RHOA, SOX9, VEGFA, VHL
